Gene lists read by software from the paper's tables and supplementary files (Rummagene). Names were converted to human gene symbols, whatever the organism studied; row order is not kept.

Genes (19): AKT1, AR, ATM, CCND1, CDK4, EGFR, EP300, ESR1, GAPDH, HSP90AA1, IL6, MAPK3, MDM2, MMP9, PIK3CA, PPARG, PTGS2, SRC, STAT3
Column: ms9-86-3337.nxml-Table_2-Gene

Paper: PMC11152801
